Source: Rummagene, which extracts columns of genes from supplementary tables. Genes are given as human symbols even where the study used another organism, and not in the table's order.

Genes (11): ACSL1, ACSL3, ACSL6, CPT1B, ELOVL5, ELOVL6, FADS2, FASN, PPIA, SCD, SREBF1
Column: 1984-3143-ar-21-2-e20230063.nxml-Table_1-Gene

Paper: PMC11253788
